Paper: PMC3110603
Source: Rummagene, which extracts columns of genes from supplementary tables. Genes are given as human symbols even where the study used another organism, and not in the table's order.

Column: v1.xml-Table_3-Gene
Genes (20): ACTB, CALD1, CLIC4, COL6A1, COL6A2, EEF2, GAPDH, GSTM3, GSTO1, GSTP1, HDLBP, PDIA3, PLS3, RPS14, S100A6, SERPINB6, SH3BGRL3, TUBA1B, UCHL1, VIM

Column: v1.xml-Table_4-Gene
Genes (21): ANXA2, ANXA5, ANXA6, ATP6V1A, CCT3, COL6A2, DPYSL2, HSP90AA1, HSP90AB1, HSPA5, HSPA8, IMPDH2, LMNA, PDIA3, PDIA4, PHGDH, SEPTIN11, TUBA1C, VCL, VIM, WARS1
